Gene lists read by software from the paper's tables and supplementary files (Rummagene). Names were converted to human gene symbols, whatever the organism studied; row order is not kept.

Genes (39): MC4R FTO UCP3 LPL ELOVL6 UCP2 WFS1 IL6 AGTR1 NEGR1 CCDC93 CLOCK AGRP ESR1 APOC3 APOA2 UCP1 APOA5 CDKN2B GHRL IGF2 LEPR ACE PPARG MTCH2 PPARA CDKAL1 PCSK1 TMEM18 ADRB3 PLIN1 LEP CNR1 TCF7L2 PON1 BDNF INSIG2 ADIPOQ SIRT1
Column: jpm-11-01040.nxml--Gene
Caption: the panel has been enriched with new 11 SNPs compared to our pilot study (**Table 1**)  Selected genes and single nucleotide polymorphisms evaluated in the OBEGEN studyACEADIPOQADRB3AGRPAGTR1APOA2APOA5APOC3BDNFCCDC93CDKAL1CDKN2BCLOCKCNR1ELOVL6ESR1FTOGHRLIGF2INSIG2IL-1BIL6LEPLEPRLPLMC4RMTCH2NEGR1PLIN1PPARAPPARGPCSK1PON1SIRT1TCF7L2TMEM18UCP1UCP2UCP3WFS1

Paper: PMC8537695
